Paper: PMC12016937
Gene lists read by software from the paper's tables and supplementary files (Rummagene). Names were converted to human gene symbols, whatever the organism studied; row order is not kept.

Column: jciinsight-10-180943-s080.xlsx-Table_S1-Supplemental_Table_1_Taqman_gene_expression_assays
Genes (28): PLIN1, ELOVL6, CYP4F12, CPT1A, CYP4F2, SLC51A, YWHAZ, GPBAR1, PPARGC1A, ABCB11, DGAT2, CYP3A4, FFAR2, FFAR3, PDK4, NR0B2, ACLY, SLC13A5, G6PC1, FETUB, HMGCS1, FASN, NR1H4, SREBF1, CYP7A1, PCK1, SLC51B, SCD
